Paper: PMC3470785 (part 12 of 18)
Gene lists read by software from the paper's tables and supplementary files (Rummagene). Names were converted to human gene symbols, whatever the organism studied; row order is not kept.

Column: NIHMS377161-supplement-3.pdf-142-C6orf141
Genes (38): ADAM7, ARHGEF39, ATP9A, BBS5, CBY1, CCDC125, CYP2C18, DNMBP, DSEL, ERO1A, FBXW9, FRMPD2, GRHPR, IL17RC, KATNBL1, KCNV1, LRSAM1, MAPK13, MAPRE1, MLC1, MSI2, MYADM, NCOA2, NFKBIA, NPR3, NREP, PAX6, PCSK2, PMM2, PTGES3, RPA2, SLC19A3, SMPX, SP8, SUMF1, TPSAB1, TSLIG3B, UNC5B

Column: NIHMS377161-supplement-3.pdf-143-POPDC3
Genes (40): ACAT2, ALDH18A1, ANKRD9, ARHGAP11A, ARHGAP4, BCL2L2, BHMT, BTNL9, CACYBP, CRIP3, CYP2A6, EHD3, EMP1, ETV3, GALR1, GDF7, H3C10, IL19, IRF1, KBTBD7, LMNA, MAGI2, MRPL3, MRPS27, NUDT16L1, OSGIN1, PCDHB10, PIP4K2C, PLAAT3, PRKCE, PRPF8, PSEN2, PSME2, SEC11A, SYNM, TH, THBS1, UBE3A, WDFY3, ZNF211

Column: NIHMS377161-supplement-3.pdf-144-GAN
Genes (38): ACVR1B, APOA4, BCL2, CACNA1G, CD79A, CHRDL1, CHUK, CNNM3, FAAP20, FOXN3, HMGB3, HSPA1A, IL38, INSIG2, JAKMIP3, KRT77, LILRB4, LMBR1L, MBNL3, MICAL1, NUAK2, PHYHIP, PIGZ, PTGIS, RBMXL1, RNF11, SERINC3, SFRP5, SLC17A2, ST7, TMTC4, TNFSF18, TP73, TSPAN3, VPS4B, WDR1, YIF1A, ZZEF1

Column: NIHMS377161-supplement-3.pdf-145-RYK
Genes (38): ABCA7, ADAM21, ADPRH, ALKBH7, ANPEP, APEX2, BICD2, BORCS7, BRIP1, CLNS1A, CLOCK, EID2, ERH, FAM174A, GAMT, GYS1, IGFALS, KLF16, NFATC1, NOTCH4, PAGE2, PDE4D, PI4K2B, PKD2L1, PRELP, PRKAG2, PRRT2, PSMA3, RNASE1, RRP1B, RUNX2, SLC5A12, SLC7A10, SLTM, SPHK2, TEX9, TRAF3IP3, UGT1A7

Column: NIHMS377161-supplement-3.pdf-146-LONRF2
Genes (35): ACTC1, BST1, CEP57, CLN6, CORO1A, CORO6, DDX28, EML4, GAB2, GNAS, GRM1, GUCA2A, HAUS2, HCN2, INTS11, IRF8, ITGB3, MROH7, MTNR1A, MYH10, NEUROG3, NXT2, OIT3, RGSL1, RIN1, RPL3L, RUNX3, SNX16, SPOCK3, TRIM15, TSPAN2, UBE2D2, UBE2D3, UQCRC1, USF1

Column: NIHMS377161-supplement-3.pdf-147-PDZD4
Genes (38): ADSS2, ATRNL1, BTBD7, C21orf91, CLDN3, CLK1, CLSPN, ELOB, ELOVL6, ENY2, FFAR1, GABRD, H2BC3, HTR2B, KLHL21, KLRC4, KRT34, MAGEA11, MS4A5, MSLN, MT1B, MTUS1, NOL10, NXPE3, PLXNA4, PPFIBP1, PPM1D, RASSF1, RNF38, RUFY3, SAE1, SARM1, SENP6, SLC12A4, SNX5, UBE2D1, XAGE2, ZMYND10

Column: NIHMS377161-supplement-3.pdf-148-STIL
Genes (38): ACY3, ANAPC16, ATP4A, BATF3, CGREF1, CLEC3B, CNOT4, DUS2, EBF3, GYS2, GZMA, HERC4, HNRNPK, ITIH1, KBTBD6, KLK10, KRT85, KYNU, MAGEA8, NDST3, NELL2, NFATC4, NFE2L2, NUDT5, OSBPL5, OXSM, PIPOX, POLH, PRCC, RAP2A, SERPINB1, SPG11, SPI1, SPRR1A, TAL2, TCF15, TTLL12, USP25

Column: NIHMS377161-supplement-3.pdf-149-TNFRSF19
Genes (37): AFF3, ANP32A, CBX2, DGCR6, DIRAS3, DPF1, GABRQ, GALNT11, GLA, GRIK3, GULP1, HEYL, HP, HPN, INSL3, MRPL16, PGM5, PNN, PRR7, RBMS1, RIF1, SERPINA3, SFRP1, SHOX2, SLC17A6, SLC1A6, SPTLC2, TDP2, TMEM54, TRAPPC2L, TSFM, VSX1, WDR55, YWHAG, ZBTB37, ZNF207, ZNF501

Column: NIHMS377161-supplement-3.pdf-150-GADD45GIP1
Genes (37): ABCA9, AK3, ARTN, ASPHD2, ATP1B2, CPO, CRK, CTNND1, CYP2F1, ENPP2, FANCC, FRMPD2, GBP6, GGPS1, GPR180, ITIH2, ITM2A, KRTAP21-1, LIX1, MAPK8IP3, MARK2, MTFR2, MYH2, OGDHL, PREP, RAI2, REEP2, SLC67A1, SOCS1, SOX30, ST6GALNAC5, TESK1, TREM1, TRNT1, UPF1, ZMAT2, ZNF684

Column: NIHMS377161-supplement-3.pdf-151-CACNG5
Genes (38): ADAM10, AGGF1, APOBEC3H, APOM, ASCL2, CYB561A3, DNAJC3, EFCAB14, ERAL1, ERCC2, FCN1, GATA3, GLTP, H3C7, HBB, INPPL1, KCNQ1, KLK7, KPNA5, L3MBTL2, LAIR1, MFAP5, MMP27, MTX1, NDUFV1, NPBWR2, PLK1, SLC22A2, SLC31A2, SMIM29, SSR2, STIM2, TAS2R4, TXNDC2, UQCC2, WWP1, ZIM2, ZSCAN18

Column: NIHMS377161-supplement-3.pdf-152-CACNA1H
Genes (39): ANKEF1, BIRC2, CALB1, CALCA, CDKL3, CELSR1, CLCN3, CPAP, CYP11A1, DGKI, DYRK4, ENTPD6, FAM135B, FAM216A, GMNN, HPS6, HTR7, KANK3, KCNS1, MATR3, MCHR1, MSC, NFXL1, NPC2, NR1I3, PGLYRP3, PHLDB1, PREB, SART1, SLC16A2, SOCS1, SPOP, TAF7, TRIP11, TXN2, UBE2A, UBE2E1, YES1, ZFP42

Column: NIHMS377161-supplement-3.pdf-153-SALL4
Genes (37): AVIL, AVL9, CASC3, CBFA2T2, CCDC28A, CHRFAM7A, COL19A1, CREM, CYRIB, DOLK, F8, FAM219A, GAREM1, GNAS, HK1, INPP4B, JTB, KRTAP19-7, NIBAN3, OPN1MW, PCDHB14, PDCD10, PDCD5, PDE8B, PLPP3, POLR3D, PRSS38, RIGI, RNF111, RTL9, SLC35E4, SLC66A1, SSX2, TMEM70, TNS2, VN1R2, ZCCHC14

Column: NIHMS377161-supplement-3.pdf-154-PLEKHA4
Genes (39): ADAM11, ALDOC, AQP12A, ARHGAP42, ASB3, CACNA2D1, CAVIN2, CCNF, CHM, DAZAP1, DNAAF6, DPYD, DSTYK, FRS3, HPGD, IFIH1, IFIT3, INO80, KRT23, MOSPD1, NELFE, NHERF1, OR51B4, OTC, OTOP2, PPFIA1, PTPRO, RAB3IP, RPIA, RUNX3, SETX, SKI, SNRNP35, SOSTDC1, STIM1, TFEB, VDR, XPA, ZMYND12

Column: NIHMS377161-supplement-3.pdf-155-BARHL2
Genes (38): ABCA5, AK2, CD300LB, CDKN2B, COPG2, CTSZ, DCTN1, DCTN3, EHD4, ETAA1, FEZF2, FGFRL1, GRB10, HES1, HOXA13, IL20RB, LGALS4, LILRA5, MUC1, NUDT4, NXPH3, OCIAD1, PEBP1, PGK2, PITPNM2, PPP2R2A, PTP4A2, PYGB, RHD, RNH1, SHC1, SOCS5, SOX9, SPIN2A, TMPRSS11B, TSPAN6, TTLL12, ZNF236

Column: NIHMS377161-supplement-3.pdf-156-SORD
Genes (35): ADH7, ANP32A, CHFR, CLIP3, CYP3A7, DAZL, DPP6, ELF4, EMC8, GABRR2, GOT1, HAPLN1, HNF1A, HNRNPR, INPP4A, KLF8, LDHB, MARCKSL1, MCRS1, METTL4, MINDY1, MTHFD1, NCOA6, NOL7, NOP10, NT5DC3, PBK, SLC35A3, SMAD1, SNX21, TAFA2, TRA2A, TWSG1, WDR64, ZNF549

Column: NIHMS377161-supplement-3.pdf-157-BET1L
Genes (37): ADAM11, CCDC42, CD27, CEACAM8, CEP20, CETN1, CST11, FBXW9, FTSJ1, GAS2, GATA2, GLIPR2, GRIK4, HOXB7, IFIT2, IFNA16, ISM2, KLHL13, KRT72, LRTM1, NDUFS4, NOS1AP, PER3, PNLDC1, PPP2R3A, RAD1, RDM1, SCGN, SLC12A2, SLC19A2, SLCO4A1, SMAP2, SMC3, SUOX, TMPRSS9, TRPA1, ZNF613

Column: NIHMS377161-supplement-3.pdf-158-CYC1
Genes (38): ADH6, ATP1A4, BMAL1, CD80, CLN3, COL9A3, DHX32, DLK1, DNASE1, EIPR1, GNL2, H3-3B, HCN1, HTR3B, ITSN1, KCND1, KCNH5, LOX, LPAR3, LRP2BP, MIS18A, NAT10, NDRG3, NPSR1, OSR1, PLAU, POGLUT2, RAB30, SLC34A1, SUGT1, TAS2R7, TIMP2, TMEM263, TRIOBP, VPS53, VSIG1, WT1, ZC3H10

Column: NIHMS377161-supplement-3.pdf-159-H2AFB3
Genes (39): ADGRD1, ANKRD10, APLF, ARL8A, ATP6V1H, CCDC74A, CCND1, CEP63, CISD1, CPXM1, DDX39A, DLX5, EXTL2, FABP2, FIGN, GNPTAB, HTN1, INHA, JPH4, KLF14, LPP, LYZL6, MIF, PDLIM1, PDP1, PEPD, PFN1, PLAUR, RBP1, SAFB2, SLC17A8, STT3A, TMEM14C, UBB, VAMP4, WWOX, YBX3, ZKSCAN7, ZRANB2

Column: NIHMS377161-supplement-3.pdf-160-KCNC3
Genes (36): AIP, BOLA1, CAPN9, CENPU, CFAP46, CHD2, CPXCR1, DDX55, DHDDS, DISP2, DMWD, DNAJC4, EIF4A3, FOXF1, GPX1, HJV, IKZF1, LY6E, MCOLN1, MIMS2, MRTFA, NDUFS6, NPPA, NSL1, OPRPN, ORC3, PI4KB, PINK1, RASL11A, SIRAL2, SPATA16, SPC25, THOP1, TRAF3, WRAP53, ZNF571

Column: NIHMS377161-supplement-3.pdf-161-SOX10
Genes (39): AFF4, AMBP, ARIH2, ASPH, CCT7, CELSR3, CILK1, COL19A1, DDX1, DRAXIN, ENKD1, F12, FAM107A, FCMR, GLI1, GMCL2, GPR107, HSF4, IGF2BP1, KIF1B, KIFAP3, LCOR, LRRC8C, NAT9, NONO, NUDT22, OR7A5, P2RY6, PEX16, PRKACB, RSPO1, RTL9, S100A3, SHOC1, SLC4A3, SNRNP48, SOCS2, TLR2, TOE1

Column: NIHMS377161-supplement-3.pdf-162-HSPC159
Genes (39): AASS, ACTL8, ADGRF5, ARFIP1, CAP2, CCNC, DBP, EIF2AK1, FERMT1, FNDC11, GDPD1, GPA33, IFNAR2, IMPDH2, ITSN2, KLF8, LIME1, MAL, MSX1, NFIX, NOTCH3, NR0B2, NR1I2, PIGF, PIP4P2, POLR3E, PRMT3, RAB4A, RSPRY1, SERAC1, SERPINB5, SLC9A6, SNRPE, SOX1, THUMPD3, TMED9, TMLHE, TRIP11, ZNF76

Column: NIHMS377161-supplement-3.pdf-163-CCNF
Genes (38): CDK16, CSTF2T, CUEDC1, DAB1, DNAJC7, DUSP16, EEF1B2, EIF4A3, GET4, GNAQ, GRIK3, IFT140, IGFBP3, IVD, KCNQ1, MAMDC4, MRPL10, NOL4, OLFML1, ONECUT1, OSBP, PDE9A, PEG10, PHKA2, PRMT2, RAB15, RNASE6, RNPS1, S1PR2, SFRP5, SIX4, SLC7A11, TIMM23, TMEM126A, UIMC1, WDR37, YWHAQ, ZNF559

Column: NIHMS377161-supplement-3.pdf-164-ATP6AP2
Genes (38): ASIC1, ATG10, ATOX1, BEND5, CBFB, CEBPD, CELF5, CNGB3, DBF4B, FLNA, GPRC5A, HGF, HOXB4, KCNC1, KRTAP19-3, LHFPL2, ME2, NDN, NFE2L1, PCDHB8, PHF13, PILRA, PIP5KL1, PSRC1, PTGER2, PTPRJ, RCN1, RNF8, SMYD5, SNAP23, SRRM2, STYXL1, TBR1, TESC, TMED3, TNFAIP3, TXNL1, UROC1

Column: NIHMS377161-supplement-3.pdf-165-FADS2
Genes (38): AGRP, ARHGAP4, ATP4B, C3orf52, CD47, CD55, CNTNAP4, CRAMP1, DAPK3, DCUN1D1, DNAH17, FH, FPR3, G6PC3, GNAT1, GRB10, IL24, MALT1, MKRN1, MPPED2, MS4A1, NKD1, NPHP3, PEX11B, PIAS1, PLIN2, PRP4K, PRPF31, RNLS, RPL29, SLC2A1, SLC4A7, STK32C, STRC, TM4SF1, TMEM187, TRPM2, TSPAN18

Column: NIHMS377161-supplement-3.pdf-166-ZNF212
Genes (39): ACSL4, ARFGEF2, ATL1, BMPR1A, CAMK4, CHAD, CHRNB3, CSMD3, CTSF, DHRS1, DRD4, ECE1, ERLIN1, EZH2, FGR, GCNT3, GID4, GPC1, HHIPL1, ME1, MKRN2, OPALIN, PHF1, PRKAA2, RAB40B, RAB8A, RASSF1, RPS5, SLC17A8, SOCS2, SPDYA, SSR2, SSX7, TAF6L, TMEM222, USF1, WDR12, WFIKKN2, ZNHIT6

Column: NIHMS377161-supplement-3.pdf-167-FBXO44
Genes (37): ACOX3, AEBP1, CAB39, CIT, CYBRD1, CYP2C18, DPPA3, HFE, ICAM3, IFI27L2, KCNH6, KCNQ4, LHX6, MCC, MOB3A, NDUFS1, OR1G1, PAQR6, PHIP, PRR5, PSMB1, RBKS, RBM19, RPN1, SBNO2, SKA1, SLC35D1, SNAPC1, SPATA22, STEAP3, STRADA, TMEFF2, TNFRSF25, TNS3, TPRN, ZNF223, ZNF512

Column: NIHMS377161-supplement-3.pdf-168-RAB18
Genes (34): ADCY10, ARMCX3, CALCB, CAMK2B, CAT, CMKLR1, COX6A1, CSNK1A1, DLX5, GABARAPL1, GFRA4, HSPH1, IL1RAPL1, KIF2C, LRRC56, MAGEA6, MEGF10, NSMCE1, OLIG3, PCDHB1, PGAP4, PNMA6A, PNPLA7, RBAK, SEC11A, SLC22A8, SPAG6, TPP1, TSSK6, UBE2J1, UBE2V1, UBXN10, USHBP1, ZNF280C

Column: NIHMS377161-supplement-3.pdf-169-GLIS1
Genes (37): ARHGEF5, ASB9, ATP6V1B1, BRCA1, CDK18, CHAD, DTNB, ETS2, EZH1, FBXO6, FGF14, FOLH1, GBX2, GNAT2, KDM1A, LONRF3, MCF2, MRPS23, NAB1, NCAN, NFATC1, NKTR, PAK6, PALM2AKAP2, PEG10, PTPRN, RALGDS, RASGRP1, RASSF1, RPL15, SERPINB6, SOS2, STXBP6, TAGLN, TAPBP, TMEM125, TRO

Column: NIHMS377161-supplement-3.pdf-170-C10orf59
Genes (36): ABRA, ADAMTS10, ANKRD35, ATP1B3, BMF, BTN1A1, BUB1, CAPZA1, DPP8, DPYD, EIF3E, ERBB4, FADS2, FLT3, FOXL1, GADD45A, HIF3A, JAKMIP3, KRT7, KRT73, KRTAP11-1, MAPRE2, MB, NSMCE4A, PAPOLA, PDCD6, PLCB1, RASD1, SEMA4F, SETDB2, SMTN, TAGLN2, TGFA, THEM4, TMCO6, TRPC6

Column: NIHMS377161-supplement-3.pdf-171-INPP5D
Genes (36): ABCD4, ABCF2, ANGPTL1, AQP2, ATP1A3, ATP6V1B1, B4GALT6, BLMH, BRCA1, CES5A, CFAP44, CNTNAP2, DYNLL2, ELOB, FAM13B, FMC1, GPR26, HIF1A, HRH1, IARS1, MTF1, MTOR, NLRP12, OAZ2, POLR3GL, PPP2R3A, RPL5, RPL9, RSPH1, S100A9, SERP1, SNCB, STX2, TPI1, UGGT1, ZNF549

Column: NIHMS377161-supplement-3.pdf-172-POLR3D
Genes (37): ADGRE3, AGPAT4, ATP5MK, BMP8B, CHID1, CNRIP1, DIPK1B, DNAJA4, DNAJC9, DYNLT2, EPCAM, FBXO7, GJA4, KCNH5, KLF10, LANCL1, LUC7L, MAML2, MEA1, MMP24, NANP, NBN, NLRP4, NRAS, ORC5, PHGDH, PLAGL1, PTPRM, PUDP, RPL27, RTF1, TNFAIP8, TRPC1, UCP3, UGT3A2, YWHAB, ZFYVE1

Column: NIHMS377161-supplement-3.pdf-173-MTR
Genes (39): BAHD1, CENPU, CEP83, CISH, DGAT1, DHDH, EPX, ERI1, FBXW12, FCGRT, H2AC16, HIPK4, HOXC11, HTR4, IFI44, ITFG2, KLC4, KLF12, LHX2, MEGF11, MGAT5B, MPP2, NCR2, NDUFAF3, PLPPR2, PSMC5, PTPRH, RRM2B, SGCG, SLC27A6, SLITRK1, SYNPO2L, TBC1D31, TLE2, TRIB3, UBALD2, ZNF23, ZNF689, ZNF8

Column: NIHMS377161-supplement-3.pdf-174-POLR2L
Genes (38): ACRV1, CAPN15, CCDC68, CLC, CPD, CYLC2, DPP7, ERBIN, ERCC5, FGF13, FMR1, FRMPD4, FXN, GGT7, GPHRA, H1-0, HJV, HLA-A, HOXD13, KCTD9, KIT, KLHL23, KLHL36, MGAT2, MLLT11, MTARC1, NOS2, NXPH4, PDE5A, PLA2G2D, RPS14, S100B, SLIT1, SYK, SYNRG, UHMK1, WFIKKN2, WNT4

Column: NIHMS377161-supplement-3.pdf-175-APOBEC3C
Genes (40): AFF4, AMDHD1, ARL13B, BSCL2, CRISPLD2, EFS, ESM1, GIGYF2, HSPA1B, HSPBAP1, IFNW1, INHBB, LHX9, LRRC39, MRPL1, MS4A10, NUP107, OSTC, PAAF1, PAK4, PALS1, PDCD1LG2, PEG10, POP5, PPM1K, RFTN1, SLC22A12, SLC38A3, SMARCD1, SOCS2, SRP9, SRRM2, STOM, STX4, TLCD1, TMEM92, TNNT1, TRERF1, UPF3A, ZNF563

Column: NIHMS377161-supplement-3.pdf-176-SLC22A3
Genes (37): ABITRAM, ABO, ALPK3, AP3S1, BMP1, CCL21, CD163, CLTCL1, CSF1R, CYB561A3, CZIB, DCDC1, DNM2, EIF2S3, ELANE, GNAS, HINT3, HMBOX1, HOOK1, IL25, KRT78, LPA, MED31, MYOD1, NOC3L, NOL9, NR2F6, OSBPL11, PDHX, PFN4, PRICKLE3, PTGES3, SLC30A4, SNRPG, TCP11L2, UFM1, ZEB2

Column: NIHMS377161-supplement-3.pdf-177-STK32C
Genes (36): ARL6IP6, ARPC3, ATP5F1D, C19orf12, CDH10, CEACAM7, CHMP4A, CRYBA1, CSF3R, CSNK1G1, CUL3, DEF6, DIO2, DPYSL4, EFCAB3, FPGS, GPC3, GRWD1, KLF4, MED8, MRPS35, PCBP4, PDIA5, PIGT, RAPGEF1, RNASE11, SAP130, SEC24D, SFXN1, SMG1, THRA, TMEM17, TMLHE, TUBB6, ZIM2, ZNF266

Column: NIHMS377161-supplement-3.pdf-178-PHKA2
Genes (36): AFF3, AIFM3, ANXA9, AQP8, CCDC13, CCND1, CEP250, EYA4, FAP, FOSL2, FOXD4L4, G6PC2, GBE1, GLT8D2, HARS2, HYOU1, IFIH1, KIF6, LRP3, MORN5, MTMR4, MYL6, NDUFS2, NSF, RAB33A, RBM24, RNF103, SERPINB5, SLC60A2, SMC2, SYCP2, TRIM48, TUT4, UBD, UNC13B, ZNF343

Column: NIHMS377161-supplement-3.pdf-179-CHDH
Genes (38): A4GALT, ADCYAP1, AHSG, ALKBH4, ARRDC2, CD6, CLDN6, DAAM1, DDX5, DNASE1L3, ELP5, EXD2, FGFR3, GC, GDF5, GP1BB, HDAC5, HGFAC, IFNA21, JAML, KRTAP19-5, LIG4, MAGEB4, MAP1B, MRPS26, MUC1, NDUFS5, NGRN, NUP205, PAX8, PCSK1N, PDSS2, RPUSD1, SLC44A4, TFPI2, TMED5, TMEM59L, USB1

Column: NIHMS377161-supplement-3.pdf-180-PON1
Genes (34): ACTA2, ATP5MC3, BAZ1A, BRD8, CA11, CAPZA2, CCDC6, CCND1, CCT8L2, CDCA3, CEBPA, CHI3L1, CYP21A2, DCBLD2, GDNF, GPR146, GPR35, HSD17B8, MEST, OGDH, PCSK6, PGLYRP2, PLXNA3, RPL39L, S100A3, SDHAF4, SLC6A8, SLURP1, SRSF6, TCF7, TEPSIN, TRIM40, UBLCP1, ZBTB17

Column: NIHMS377161-supplement-3.pdf-181-AKR7A3
Genes (37): AMIGO2, BMP6, CALCOCO2, CDK3, COL10A1, CTSH, DCP1A, DERL2, ENO1, EPHA10, EYS, GGH, HS3ST3A1, IFI16, MEIS3, MGMT, NDRG1, NDUFA3, NECAP2, NTN4, OLA1, OTOP1, PARD3, PCDH11X, PMPCB, RASSF8, RINT1, RTN4IP1, SLC30A8, SOCS6, SRP14, TPMT, TPRG1L, TSC22D3, UMOD, YTHDC2, ZNF670

Column: NIHMS377161-supplement-3.pdf-182-MGC39681
Genes (37): AP3M2, ASB14, AVL9, CHRFAM7A, CHRNA10, CRADD, CTBP1, DHCR7, DHFR, FOXD4L4, FST, HELLS, HIF1AN, HIGD2A, HSPD1, IFNLR1, LRRC2, MINDY1, MMP21, NOTCH2, OSM, PSMB9, RNASE3, RPS26, SIRT3, SPG21, TBC1D4, TMTC3, TNP2, TPM1, TRIM60, TTI2, USP29, XK, ZNF19, ZNF304, ZSCAN5A

Column: NIHMS377161-supplement-3.pdf-183-GOT1
Genes (35): ADAM19, ANGPTL6, BCAT1, CD1C, CD3G, CGNL1, EML3, FOXA2, FRA10AC1, GNRH2, INSL6, KANK4, LRRC59, LY6D, MAGEA3, ME3, MOXD1, MTRF1L, NAGLU, NEDD1, PAX7, PCSK1N, PEA15, PTER, RNF139, RORB, RPP25L, RPS8, SEC61B, TAAR8, TAC1, TRIM58, TSLIG3A, ZC3HAV1, ZNF16

Column: NIHMS377161-supplement-3.pdf-184-SNAPAP
Genes (35): API5, ARIH1, BAD, CBX8, CCDC77, CD19, CD209, CHCHD3, EMP3, GABRA6, GARIN1B, IGDCC4, IL4I1, KCNE2, KIF3C, LHPP, MED16, MYBL1, MYOZ2, NRSN2, NUP205, P2RX7, PPHLN1, PRDX4, PSME1, PTGIS, RAET1L, RAP1A, RBMS2, SEMA3B, SLC38A4, TDRD9, TTLL3, UBR1, ZZEF1

Column: NIHMS377161-supplement-3.pdf-185-DNAJA3
Genes (37): ADCY1, AGK, AKR1C1, AP2B1, BNC1, CCL17, CDO1, CHGB, CLDN15, EFCC1, ELAVL2, EXO1, H3C3, KAZALD1, KCNH8, KCNK18, LACRT, LANCL2, LXN, MGMT, MSH6, MSRB3, MYO18B, NAP1L1, NPBWR1, NUDT12, PRSS12, RBMXL3, RGN, RNF4, SCARA5, SEMA3F, SPMIP5, TMEM234, UFD1, VPS72, ZCCHC17

Column: NIHMS377161-supplement-3.pdf-186-UBE3B
Genes (36): ADORA2B, BAK1, BTN2A1, C19orf33, CDK5R1, CFP, CNTN6, CPNE7, DAXX, DCAF6, DKK1, DYNC1H1, ESR1, FOLR3, GART, HAUS6, INTS3, KIFC3, LMBR1, LMX1A, MYO1E, NKAIN4, NPR3, PCBP3, PON2, PSMD4, QTRT1, RPL13A, S100B, SDC3, SGSH, SLC19A1, TNFRSF18, TSHR, ZNF576, ZSCAN12

Column: NIHMS377161-supplement-3.pdf-187-RPL39L
Genes (35): ALDH3B1, ALX4, APOL1, ASPA, BAG1, CD3D, CDK18, CEBPZ, DHRS7B, FAH, GDNF, GML, GPX3, H2AX, HBQ1, IL17RC, IRF2, MANBAL, MLXIPL, MPHOSPH9, PCDHGA12, PFDN1, POM121, SFRP2, SGTB, SLC11A1, SLC1A4, SLC30A7, SLCO2A1, SLITRK5, SNPH, SPDEF, TCF4, ZNF610, ZNF91

Column: NIHMS377161-supplement-3.pdf-188-BHLHB8
Genes (36): AHRR, AR, C3orf62, CDKN2A, CHST13, EEF1A1, GDF10, GRN, H1-2, HIVEP1, HOXA9, HRG, HSD17B7, JOSD2, LHX1, LRRC61, MED6, NPC1, NSMF, P2RY11, PATE2, PDGFD, PEX5, PSG3, PSMD7, SLC30A2, SLC43A1, SLC46A2, SPATC1L, SPHK1, SREBF2, STX11, SYT17, TLR8, TOR1AIP2, WASF3

Column: NIHMS377161-supplement-3.pdf-189-GPR39
Genes (34): ALDH1L1, C1QTNF2, CAMTA2, DAP, DBH, DCHS2, DHODH, DOCK4, FAM161B, FMC1, GPRC5C, H2AC21, HOXB1, IL13, MAD2L2, MRPL57, NCKAP1, NPAS2, OLR1, PDZK1IP1, POLR1C, POLR1G, PPME1, RBM6, RNF149, RPGR, RUVBL1, SGCA, SH3TC1, STK40, TUBAL3, TXN, UBE2E2, UGT1A1

Column: NIHMS377161-supplement-3.pdf-190-METAP1
Genes (38): B3GAT1, CNIH2, COIL, ESRRB, FBLIM1, FTSJ3, GLTP, GTF2I, HSPB8, IKBIP, IL17RE, INSM2, IP6K2, KCNA10, KCNG2, KCNT2, LAMA1, MEFV, MN1, MXRA7, MYO10, NADSYN1, NSRP1, ORC3, OSBPL5, POLH, PPP2R2C, PSENEN, RASGEF1A, REG1B, RIOK3, RPS23, SCPEP1, SEPHS2, SLAMF7, SLC25A10, SLC39A14, TRIP12

Column: NIHMS377161-supplement-3.pdf-191-MUC17
Genes (38): AKAP3, BCL7C, CALHM2, CCL14, CHRNA6, CORT, CTNNA1, CYP2A13, DCLRE1C, F11R, FSAF1, G2E3, GABBR2, GLDN, GSR, ITGAV, KLHL4, NR2E3, NSG2, OR1F1, PCDHB12, PGRMC1, PRELID1, PRPS2, RB1, RHBDD3, SIRT5, SOCS5, SPAG16, THEM5, TNFRSF11A, TRPM5, TTYH2, TUBGCP2, TUG1, VPS16, WNT3, ZNF343

Column: NIHMS377161-supplement-3.pdf-192-NUBP2
Genes (38): ACTRT1, ARHGAP5, ATF6, BACH2, BLOC1S3, CER1, DIAPH2, GCK, GRK4, H3C6, HPS4, HSD17B12, ICAM2, IDH1, IL1B, IRAK3, KIAA0513, KLK2, LAMC1, LDHAL6A, LSM2, LTBP4, LTK, MB21D2, MLNR, PARP12, PRELP, RABL3, RASSF3, RFX2, SAP30L, SLC16A10, SLC25A35, SPATA9, SSR1, SUGP1, TMEM164, ZSCAN1

Column: NIHMS377161-supplement-3.pdf-193-CD1A
Genes (37): ACP5, ADPRS, BAGE, BLM, BMERB1, CARF, CAV1, CD79B, CLEC1A, CUL5, DEFA6, DHX35, DNASE2, FRS3, GBP1, GEMIN6, HNRNPD, IL27RA, ISM2, ITGB1BP1, MTCL1, NMRK1, NOA1, PPP2R5A, RNF152, SRGAP1, STK11, TIGD2, TMEM132A, TMTC4, TNKS, UCK1, USP5, WDR7, XPA, ZFAND6, ZNF512

Column: NIHMS377161-supplement-3.pdf-194-SH2D1A
Genes (37): ACTN3, ADAMTS17, ATF7, BYSL, C2CD2, CGA, CMA1, COL12A1, COPA, CXCL3, DAB2IP, ELAC2, EPHA7, EVI5L, GPAA1, HEPH, HGF, IDI1, IRF2BPL, KCNQ1, KCNQ2, KIF5B, LHX9, MOCOS, NFE2L3, NRTN, NUP35, NUP50, PHF20, SH3BP2, SH3RF2, SOCS2, TMEM11, TMTC3, UBE2Q1, UNC45A, YWHAZ

Column: NIHMS377161-supplement-3.pdf-195-TFDP3
Genes (39): AGPAT1, AMPD3, ANO10, ATXN2, BRD4, CCDC181, CCND2, CLK3, COX8A, CXCL11, CYBC1, CYTH1, DMBX1, FOXF2, GPHN, GPR62, HADHB, HDAC7, IDE, ISG15, MERTK, MYCL, NECTIN2, NNT, PCSK5, POMC, PSD3, PSMA6, PTGR3, PTOV1, RANBP2, RASSF1, SLC30A4, SMARCE1, SOX7, SPAG5, SRSF3, TLR7, TNS4

Column: NIHMS377161-supplement-3.pdf-196-PHF8
Genes (38): ACOT8, ACOX3, ADHFE1, ANXA2, ARF4, CHD5, CHD6, CHST15, CSTF2, CTNNA2, DEFB125, EFCAB13, GABRA5, HOXB4, IFI35, MEST, MRPS17, NDE1, NEK4, NRG2, NTNG2, NUMA1, NUP37, PLEKHA4, PNISR, POU4F1, PSIP1, PSMA4, RANBP3, SAG, SDHA, SEMA3B, SLC49A4, TIAL1, VGF, WNK4, ZNF280A, ZNF507

Column: NIHMS377161-supplement-3.pdf-197-WFDC13
Genes (36): ABHD8, ACSL3, ADD2, AMOTL2, ARL1, ASGR1, CCDC74B, CCL7, CFAP91, DAB2IP, DDX43, FBXO21, HES4, HRAS, KCTD9, KRT6C, MEF2D, MPC2, MPLKIP, NAT8, NDUFS8, NMBR, PHACTR4, PLA1A, PTMS, SALL3, SLC25A24, SMR3B, TCP1, TDO2, TM4SF1, TRAM1L1, TTLL6, UBE4B, YAE1, ZNF683

Column: NIHMS377161-supplement-3.pdf-198-PPP1R7
Genes (37): ADAMTS5, AMZ2, ATP8B2, CCND1, CDKN1A, CSDE1, CSE1L, DELE1, DSCC1, ERC1, ETV5, FATE1, G0S2, GDF15, HACD1, HRH3, LZTFL1, MICU2, MRPS15, NR6A1, PANX3, PBX2, PDZD8, PITPNM2, PNMA5, POMGNT1, PTGER4, RAD51B, SERHL2, SLF2, STX2, SYT9, TNNC2, TRPM2, VANGL1, ZNF503, ZNF600

Column: NIHMS377161-supplement-3.pdf-199-ST3GAL4
Genes (37): ADARB1, ADCY10, ADGRL2, AKAP13, ARPC2, ATG10, ATP6V0E1, BCL2, CCL18, CTPS2, DNM2, EFNA1, F2RL2, FEZ1, GSG1, IMMT, LHFPL6, LIG4, MEF2C, MGAT5, MSH3, NHLH1, NPHP1, OGA, POLR2D, PRDX4, RSL24D1, RTN3, SENP6, SLC10A4, SLC31A1, THBD, TSEN2, USP18, ZC3HAV1, ZNF207, ZNF502

Column: NIHMS377161-supplement-3.pdf-200-EHD3
Genes (37): ACSBG2, AKNAD1, ALDH16A1, BPI, CORO2B, COXFA4L3, CTSA, DCAF8, DENND4A, DPPA3, GADD45B, GDPD2, GNG3, H4C6, HDAC9, KCTD13, LITAF, LXN, MORF4L2, NEK6, OLFM1, PEG10, PEX3, PLAGL1, RIT1, RNF44, RPRML, SEMA3E, SFRP4, SHB, SLC1A2, SLC39A3, SLC4A11, SLC4A3, STMN3, TM9SF2, VAMP2

Column: NIHMS377161-supplement-3.pdf-201-SOCS4
Genes (36): ANKMY1, BCAM, BDKRB2, C20orf173, CCDC69, DEGS2, GCLC, GJA5, GPKOW, H3C4, KCNK17, KCNQ1, LDB3, MLN, MRPL55, NHERF2, OSBPL3, PERP, PKDREJ, PKP3, PTBP3, RAB3GAP2, RBM19, SCML2, SLC30A9, SMNDC1, SNRPG, SPARC, THRB, TPSB2, TRIM23, TUBB1, UBE2K, UCHL1, YPEL1, ZSCAN9

Column: NIHMS377161-supplement-3.pdf-202-PGBD3
Genes (38): ADGRG3, ALDH9A1, B2M, BLOC1S1, C1QTNF1, CAV3, ENTR1, FOSL2, FUCA1, GATA4, GPATCH3, HAPLN3, IL26, ILDR2, INVS, ITLN1, IVNS1ABP, LBP, MPHOSPH6, NR2F2, OSBPL2, PMP22, PTGFRN, RERE, SCN2A, SIKE1, SLC37A3, SNRPA, TGM1, TLE3, TMCC2, TMEM176B, UBE2R2, UGDH, VIP, VMO1, YIPF5, ZNF488

Column: NIHMS377161-supplement-3.pdf-203-HABP4
Genes (39): ANKRD11, ATP1A2, C18orf54, CAMK2N1, CDKN2B, CTBS, DEPDC1, GPR15, GSG1, IL5RA, IRS4, ITGB7, KCTD10, LRRC25, LZTS1, MCCC1, MPC2, NABP2, NSUN6, NUDC, PLAAT1, PPP1R1B, PPP3CB, PRKCI, PYROXD2, RB1, RFTN2, RIC3, RIMS3, RXFP4, SERPINB5, SLCO3A1, SNX11, SPSB4, SUGP2, TCEANC2, TIGD2, UPF2, ZNF646

Column: NIHMS377161-supplement-3.pdf-204-SNX3
Genes (38): ABCC11, ABCG5, ADCK1, ARHGAP19, BICD2, CATSPER3, CCL19, CDSN, CHMP4B, CLDN10, CST1, DGKI, DNAAF4, ELMO1, FKBP9, FMR1, FOXD4L1, HDAC11, HIBADH, HSFX1, KAT2A, KCNIP1, LDHC, LRRC51, METTL9, MOB1A, MYO3A, NKX6-2, NUMBL, NXT1, RAB42, RACK1, RALGPS1, SEMA3G, SLCO5A1, SOX11, VSTM4, ZDHHC24

Column: NIHMS377161-supplement-3.pdf-205-PCDH11Y
Genes (37): CASP4, COPS9, CRCP, CRP, CTLA4, EBP, ENPP6, FEM1C, GHDC, HENMT1, IDO1, IFNAR1, IL15RA, ILDR1, ISG20, KCTD3, KLF7, MEOX1, MFAP2, NLRP9, PFKP, PTBP2, RIF1, RND3, RNF216, SCGB2A1, SERPINA4, SFTPD, SLC16A1, SLC26A11, SNTB2, SRPX, TAF1B, TCF4, TSC22D4, TSHZ3, UHRF2

Column: NIHMS377161-supplement-3.pdf-206-CTSH
Genes (35): ALOX5AP, ATG7, BSN, C1orf94, CARS1, CD44, CD9, COX7C, EGFL7, GCSH, HEXB, IZUMO1, LENG1, MED7, MYD88, NAV2, NUP58, OBP2B, OGFR, PAPSS1, PRDM16, PRIMA1, PRPF40B, RPS7, RTRAF, RXFP4, SLC32A1, TAS2R8, TPTE, TRMO, TTR, UBE2B, UNG, ZBTB32, ZNF264

Column: NIHMS377161-supplement-3.pdf-207-C6orf182
Genes (37): ACE2, ACHE, ACTL6B, BCL2, CAMK2N2, CCDC57, CEACAM8, CTSS, DNAI1, DSG3, EPO, ERO1A, FHOD3, FOXB1, FOXJ2, GRIA1, IP6K1, KDM4A, KRAS, LY6K, MCMBP, MED26, NTAQ1, ODAD2, P2RY1, PAG1, PROK2, RTN4R, SPRR2E, SPRYD3, SRRT, TH, TLL1, TMEM14B, U2AF2, ZNF214, ZNF644

Column: NIHMS377161-supplement-3.pdf-208-TERF2IP
Genes (39): ABTB3, AQP4, BHLHE40, CD160, CD44, CRELD1, DELE1, DHX9, E2F7, GCC1, GJB5, GPSM3, HCK, HTR1B, ICAM1, KRT32, LARP6, LSM3, NUP153, ORC1, OXCT1, PDGFD, PIGC, PLEKHF2, POGLUT2, POMGNT2, RASSF5, RXRG, SLC25A16, SLC33A1, SNTB1, STEEP1, TGFB3, THEMIS2, TRIM4, WNT8A, ZBTB12, ZC3H13, ZNG1A

Column: NIHMS377161-supplement-3.pdf-209-STARD6
Genes (35): CADM3, CD68, CPD, DCSTAMP, DDRGK1, DHRS7, DNAI4, ERCC6L2, FKBP5, GFPT1, IGFBP6, INHBC, IPO7, MTCL2, OR2F1, OSTF1, PCGF5, PHF13, PUM2, RALGPS2, RASSF6, RBM28, RPRML, RPS29, RREB1, SETD4, SLC2A9, SRSF5, SUN5, TAGLN2, TAS2R13, VOPP1, XPR1, ZFYVE19, ZNF394

Column: NIHMS377161-supplement-3.pdf-210-PAPPA
Genes (37): ABCG1, AKIP1, ALDH7A1, AP1B1, CA14, CCDC27, CDCA7, CLIP2, CPNE2, DCUN1D1, DONSON, ENPP3, GRPEL2, H4C5, HMGCL, IFNLR1, INPP5A, KCNJ9, KLF17, LILRB5, LRP3, LRRC74A, LUZP4, MST1R, MYCBP2, PDZD8, PRSS35, RAB11B, RARRES1, RTBDN, SGPP1, SLC9A6, ST6GALNAC2, TNS4, UBQLN1, VPS41, ZNF154

Column: NIHMS377161-supplement-3.pdf-211-GRAMD3
Genes (36): AKT1S1, ALG14, ALX3, APOBEC2, ARL10, AVEN, BMF, C1orf122, CMTM6, CNPY3, DAPK1, FGFR1, FUBP1, FZD8, H2AC11, HDDC3, JPT2, MAX, MPST, MRC1, MRPL10, NLRP7, NOC3L, NRSN2, PSMC3, RALA, RANBP2, RAX, RCOR1, RUNX3, SLC36A1, TRIB1, TUBA8, UBE2M, WSB1, ZFPM1

Column: NIHMS377161-supplement-3.pdf-212-DHX15
Genes (37): APOL1, BASP1, C11orf52, CCDC25, CCDC62, CDC25B, CDH13, CLEC2B, CLIC5, DEFB106A, EIF3J, GALNS, GDA, GSS, GZMB, KRIT1, MXD1, NR6A1, OCRL, PARP11, PHF5A, PIK3CG, PTK7, QSOX1, RAMAC, RTP1, SH2D4B, SLC25A19, SMG5, SPRR4, SSX3, STX16, TARS2, TENM1, TMEM100, USP6, ZCCHC17

Column: NIHMS377161-supplement-3.pdf-213-MAS1
Genes (36): ARID4A, ATIC, ATP1B1, CETN2, COASY, DAPK1, DHX16, FCRL3, FLNB, G2E3, GAL, GPC4, H3C1, HOXD11, HSD11B2, HSD17B13, KAT6B, KCNMB2, MTMR6, NPC2, NXN, PIGF, PORCN, PPP3CB, PTRH2, QSOX1, SLC35E3, SLC39A6, SPATA2, STK33, TLE6, TRAK1, UACA, UGGT2, ZCCHC10, ZHX1

Column: NIHMS377161-supplement-3.pdf-214-FGF1
Genes (38): ATP10A, CLSTN2, COX6A1, CXCR3, EML2, ENKUR, FAHD2A, FAP, FBXO17, GDI2, GPRC5A, GRB10, HELZ, IFITM2, IGFBP3, KCNA1, KIF23, KLK10, LRG1, MAF1, NEK9, NR3C1, POLD3, PRODH, PSMA7, RARS2, S100A5, SAYSD1, SH3BP2, SNRNP70, SYNJ2BP, TNFRSF9, TRNT1, TSPAN15, VEGFA, ZNF134, ZNF442, ZNF75D

Column: NIHMS377161-supplement-3.pdf-215-WFIKKN1
Genes (37): ADAM22, BARX2, CA2, CALCB, CDH5, CDV3, CHKB, COMMD9, DCTN6, DLX5, FAM120A, FBXO7, FOXP3, GATAD1, GCDH, GFM2, HSF2BP, HTR1D, IL36G, LAMA4, LCE1B, LDB2, MAP1A, MAP4K4, MYL11, NTS, PABPC4, PAX4, PDE4A, PHOX2A, PPP1R11, PTEN, PTGR1, SNTG1, SRARP, TYK2, USE1

Column: NIHMS377161-supplement-3.pdf-216-ZFP64
Genes (35): ALOX12, ALX4, ANKHD1-EIF4EBP3, BCAS1, CD101, CETN3, CHRNA4, CRHR1, CRISP2, DDOST, ETF1, GJA10, GMDS, H2AC20, H2AC21, HEY2, HOXC10, IDI1, LMCD1, LPL, MRPS12, MS4A6E, OCIAD2, ODF2, PAN3, PCBP4, RP2, SLC22A14, TBC1D7, TDRD9, TRIAP1, TTLL6, UBA6, XK, ZNF687

Column: NIHMS377161-supplement-3.pdf-217-SLC35A4
Genes (39): ALX4, APOE, ATP5MC2, BIK, BRCA1, CD3E, CDH13, CHRDL2, CISH, COL6A3, CSAG1, DISP2, DMXL2, DNAAF1, DRC2, EDNRB, ELSPBP1, HBE1, INSL5, IRAK4, JPH1, KCNK6, LGALS14, LTA4H, LTBP3, MAPK3, MTURN, NLRP6, PCBP2, PGGT1B, PLS3, PPP1R3D, RAP2C, SCRIB, SLA, SLC1A7, TCOF1, TMEM127, TP53I3

Column: NIHMS377161-supplement-3.pdf-218-EPS8L1
Genes (34): ACAT1, C18orf21, CCR9, CDC42BPB, CDK9, COX4I2, DSE, EFNA5, EMILIN2, FUT3, GAL3ST1, GRIN3A, GRK1, IDS, LRRFIP1, NEUROD4, PA2G4, PKP1, PPP1R8, PRKG1, RYBP, SLC12A5, SLC1A2, SLC25A13, SLC25A29, SLC25A35, SLC35B1, SPATA18, TESK1, TP53BP1, VCX, ZEB1, ZNF285, ZNF615

Column: NIHMS377161-supplement-3.pdf-219-POLR3D
Genes (35): ACADL, ADAM19, ADGRG5, ADRA1B, AOC3, ASXL1, CALCA, COX15, EAF1, ECI2, EDDM3A, FBXO3, FRA10AC1, GFAP, GGA2, GSTP1, MEST, NCF2, NOLC1, NTNG2, OTUD7B, PANK2, PANK4, PHC1, POLR2I, PRTFDC1, RAB1A, RAB27B, SELP, SERPING1, TCF19, TSHB, TTLL1, UGDH, UTF1

Column: NIHMS377161-supplement-3.pdf-220-TRIM7
Genes (36): AARS1, AK1, ANKRD29, BBS9, CALML4, CCNG2, CDK2, CDKN2A, CLPSL2, CSF3R, CSN1S1, DNAJC6, GIPC2, GTF3C5, HMGN5, KRT39, LRRC8B, MALL, MRPL12, MTA2, MUC13, MYNN, NCAPD3, NDRG1, OTUD4, PLG, PRKX, RFTN2, RHOF, SLC2A4, SLITRK5, TAB2, TGM4, UBE4A, UPF3A, VWA5A

Column: NIHMS377161-supplement-3.pdf-221-KIAA1219
Genes (39): ADGRL1, AP5S1, ARRDC4, ATP2C1, BACH1, BMPR1B, CALHM1, CPNE4, CRYZ, CYP11B1, DIRAS3, DLX5, DUS2, FNDC8, GIGYF2, GRB10, HOMER1, IL22RA1, LAMP5, LEF1, MAPKAP1, MT1A, NEUROG2, PNMA1, PRTN3, PTPRO, RAPGEF3, RBM34, RPS6KL1, SAMHD1, SERPINA6, SLC39A4, SLC7A1, SUPT7L, TNFSF13B, TXNL1, WDR44, ZBTB48, ZNF546

Column: NIHMS377161-supplement-3.pdf-222-SUSD3
Genes (40): ALDH6A1, ATL2, B4GALNT1, C7, CALCA, CAP1, CDC42EP2, CYP17A1, DNASE1L1, EEF2K, FOXO4, FRAT2, GRIN2C, IFNK, KIFBP, MAN2A2, NAT8, NDUFA3, NMD3, PANK1, PAPSS1, PATZ1, PPP4R4, PRAMEF1, PRC1, PRDM12, RAPSN, RNF186, SEC61G, SLC16A12, SLC30A5, SPON1, TBC1D10C, TCERG1, TCHP, THSD1, TNC, TRIM40, TUBA4A, WASF3

Column: NIHMS377161-supplement-3.pdf-223-HMGB1
Genes (36): ANKH, C3AR1, CDC42EP5, CKAP4, CTDP1, CUX2, CYP1A2, DCAKD, DHRS3, DRC7, DUSP14, DYNLT1, EMD, GABRG2, GOLGA1, IFITM2, KCTD6, KLHL7, KLK10, MICOS13, MMP14, MTREX, NLRP6, OTOP2, OTOS, PGM5, PRKD3, PUS1, SHMT2, SLC25A24, SLCO4A1, SMOC2, SUPT7L, TAAR2, TRAF7, UTP3

Column: NIHMS377161-supplement-3.pdf-224-CASP2
Genes (38): ABRAXAS2, AKR1C4, AKR1D1, ARL4A, ASGR1, CCL14, CCT6B, CNKSR2, DLGAP4, DOK5, DRC10, EEA1, ESX1, FEM1B, GCHFR, GNA14, HHAT, ITPR2, JUND, KCND3, KLK10, LOX, NKX6-2, NXT1, OPN4, OSBPL6, PIR, RAB25, SKIC3, SPRYD7, TADA3, TBC1D7, TMEM187, TOP2A, TRIM52, VAPA, VASN, ZNF281

Column: NIHMS377161-supplement-3.pdf-225-NOLA2
Genes (35): ADAM2, ALDH3A2, CCNDBP1, CCNH, CDH2, CDK2, CENPH, CRTAP, DNAL4, EYA2, FAM47B, FBXL3, FUT7, GEMIN8, GLT8D1, H3C1, HOXB2, IL15RA, INCA1, KDM4B, MAP3K20, MFN2, NAIF1, NEK7, NFE2, PGK2, PI15, PSMD11, ROPN1, SLC16A5, SNX22, TRIM36, TSGA10, UBE2Q1, ZFHX3

Column: NIHMS377161-supplement-3.pdf-226-RALA
Genes (37): AANAT, AP5M1, ARFGEF2, ASB4, ATG5, CREM, DCUN1D3, DDX11, DSN1, DYRK3, ESS2, FCRL1, GFRA3, GNAL, HOXB7, ISYNA1, LACTB2, LMO2, LRRC20, MARCKSL1, MEN1, MUTYH, NAA15, PARP8, PPM1F, QKI, RAF1, SASH1, SHKBP1, SLC22A11, SLC35A3, STXBP1, THYN1, XPNPEP1, ZFP2, ZMIZ1, ZNF335

Column: NIHMS377161-supplement-3.pdf-227-SYPL1
Genes (37): ANGPT1, BMPR2, C1orf159, COXFA4L3, DALRD3, DYRK4, GIT2, GLI3, GLIS3, GRIP1, HACL2, HELB, IFIT2, LMOD1, MATK, MEF2B, MPO, MRPS30, MTMR8, PAWR, PEPD, POPDC2, PROS1, PSMD5, PSTK, RABEP1, S100A6, SEC11C, SF3B4, SFTA2, SLC6A11, SNX14, TOB2, TSPAN18, TUBE1, USF2, WBP1L

Column: NIHMS377161-supplement-3.pdf-228-CABP5
Genes (37): ABCC2, ANGPTL2, APOL6, APPL1, BTBD6, CCL20, CES1, CFAP45, CHD2, CIB3, ECI2, ERG28, GNAS, GPR87, ITK, MAB21L3, NUP54, PBX3, PDE6H, PGLYRP3, PTPDC1, PTPRD, PTPRO, QDPR, RAD51B, ROCK1, SAMD8, SEC14L3, SH3GLB2, SLC66A2, SSC4D, STEAP2, UBAC1, XPO1, ZNF286A, ZNF79, ZNF84

Column: NIHMS377161-supplement-3.pdf-229-MGC39581
Genes (38): ACTR6, AP3B2, ATXN3, C10orf88, CAAP1, CASZ1, CD1E, CEP15, EIF4B, EPM2A, ERLIN2, FADS1, FICD, HSD17B4, HSPA12B, HTRA3, KIRREL2, KPNA5, MFSD1, MRPL55, NEIL3, OVOL2, PEX13, PI3, PLCE1, PPA2, PTGS2, PTPRO, PYY, RABGGTB, RHOBTB2, SCGB1A1, SLC16A4, SLC26A5, SPAG17, WIPF2, XYLT1, ZNF385A
